Paper: PMC8415962
Source: Rummagene, which extracts columns of genes from supplementary tables. Genes are given as human symbols even where the study used another organism, and not in the table's order.

Column: Table_1.docx-0-Gene
Caption: expression levels in cells were normalized to GAPDH. The primers used are listed in **Supplementary Table 1**  Click here for additional data file
Genes (6): CCL2 CCL3 CXCR4 GAPDH HEY1 MMP9

Column: fonc-11-696931.nxml--Unnamed_0
Caption: VM induced by H1299 cells and CAFs than in H1299 cells or CAFs alone (**Table 2**)  The levels of cytokines in the H1299, CAF and H1299/CAFIL-6IL-8CCL2CCL7CCL8CXCL1sICAM1
Genes (5): CCL2 CCL7 CCL8 CXCL1 IL6
